Paper: PMC12681489 (part 3 of 3)
Gene lists read by software from the paper's tables and supplementary files (Rummagene). Names were converted to human gene symbols, whatever the organism studied; row order is not kept.

Column: 12035_2025_5420_MOESM5_ESM.xlsx-finngen_R10_C_STROKE_eQTL-Gene_symbol
Genes (842): ADCK5, ATPAF2, SLC25A41, MSRB2, SNAP29, NT5DC2, ALKBH1, MICU3, MRPS26, MTO1, MPC2, BCL2L13, ETFB, HSDL1, UQCRC1, MTFR1, MTHFS, ACSL6, MGME1, NUDT2, FIS1, NDUFA11, GPAT2, CLPB, SDHB, ABCB8, SLC25A29, LYRM1, SUCLG2, GPD2, SHMT2, FASTKD1, AMT, MRPL9, C1QBP, UNG, NMNAT3, EXD2, BDH1, NDUFAF7, ECHDC1, RMND1, SLC25A25, TIMM44, TOP3A, IVD, GOT2, MRPL39, STOM, GCAT, MMAA, DBT, MRPL22, MTG2, TMEM177, CYP24A1, DGUOK, NGRN, SLC25A11, MRPL27, FDPS, FOXRED1, IDH3A, TMEM14C, DNA2, MRPS15, BPHL, TMEM70, YRDC, RMDN3, PTGR3, FAM162A, SLC25A44, CASP9, COQ3, GOLPH3, OXLD1, NTHL1, DCXR, NUDT5, MAVS, SLC25A27, MRPS11, MIEF2, MYO19, TRMT10C, UQCC2, MUTYH, SAMM50, LYRM2, ACSF2, THNSL1, HSDL2, NDUFB6, COX20, DNAJC4, GSTK1, OXA1L, ECSIT, TAMM41, BID, UQCR10, NDUFAF5, TOMM7, SARDH, AARS2, MRM1, PDE12, MGST3, AGPAT5, ACCS, ISCA2, UQCRB, MIMS1, ABAT, METTL15, TIMM22, GCDH, GPAM, RPIA, NDUFA9, EFHD1, DECR1, AKR7A2, STX17, SLC25A1, BCAT2, SIRT3, BAX, IMMP2L, IBA57, MRPL14, MTHFD1L, PARK7, IFI27, SPIRE1, MALSU1, ABCD2, COX19, MIMS2, HADHB, ECHDC2, NDUFS5, NDUFA12, CARS2, DHODH, PPA2, NDUFS8, OAT, AK2, GRPEL1, PMAIP1, MTPAP, NDUFS4, TRIAP1, COX5A, ATAD3A, ACADS, PDHX, NNT, PTCD2, LRPPRC, ETFA, FASN, HIBCH, BNIP3L, TSPO, DNAJC30, FASTKD3, NDUFV3, GFER, PREPL, CHCHD2, MRPL35, ECI2, NDUFAB1, LIG3, PANK2, RARS2, NDUFAF6, GLRX2, ADCK2, NUDT6, LACTB, CMC2, SLC25A36, PAM16, FAM185A, RDH14, NIT1, OGG1, ATAD3B, PCCA, DNAJC15, NT5M, SLC25A19, PUS1, MPST, TCAIM, SURF1, SCP2, FPGS, SLC25A45, PDF, MRPL18, MRPL52, PTPMT1, MTFMT, COX18, ACADM, AURKAIP1, HADH, SDHAF2, MTRF1, COX14, NIF3L1, SLC25A12, NME3, COX4I1, RSAD1, EXOG, SFXN2, CRYZ, NDUFB2, QRSL1, LETM2, SLC25A40, TTC19, COQ9, IARS2, PARL, CHCHD10, SLC25A16, MFN1, MRPS12, YBEY, CCDC90B, NDUFAF2, BOK, HSD17B4, MRPL50, LYRM9, EARS2, NAGS, MRPL55, NME4, COX6B2, TARS2, FASTKD5, SPRYD4, COMT, DTYMK, FASTKD2, IMMT, GRHPR, HDHD3, PHB2, COMTD1, PAICS, MRPL12, DMPK, BNIP3, GSR, RTN4IP1, FBXL4, ETFDH, ACAT1, PLD6, BOLA3, NDUFC1, NDUFC2, TSFM, MRPL13, MRPL53, CMPK2, AGMAT, UQCC1, PCK2, NDUFV2, MRPS10, MRPL36, HSCB, MRPS7, CROT, PDSS2, D2HGDH, NDUFB1, MRS2, COX6B1, LARS2, APEX1, XPNPEP3, MRPL23, CBR4, MRPL40, GLRX5, SCO1, ADHFE1, NLRX1, FAHD1, C5orf63, L2HGDH, GPX4, TRNT1, C15orf61, MTRF1L, HTRA2, SLC25A4, NDUFAF4, TIMMDC1, AKAP1, TIMCC, NARS2, ACSS3, DHTKD1, SUPV3L1, NDUFS7, MTX2, PET100, MCEE, NDUFAF1, TOMM22, HINT1, NDUFA2, RHOT1, COX10, MCCC1, BCL2L11, PISD, CPOX, ACLY, CRY1, ALAS1, MICU1, SLC30A9, ALDH3A2, TRMU, ACOT11, NUDT19, SYNJ2BP, SLC25A30, CPT1C, CYCS, CLPX, RPUSD4, PGAM5, C8orf82, PYCR2, ALDH7A1, OXNAD1, CKMT2, MFN2, TRMT5, AGK, LIPT2, MISO1, CEP89, LYRM7, ADCY10, TEFM, TIMM10, PRDX2, IDE, MTX3, PCCB, SUGCT, MTX1, MMAB, MRPL10, PDHB, MTHFD2, METTL4, SERAC1, OGDH, MRPL16, SLC25A23, MRPS25, TOP1MT, ENDOG, PHYH, SIRT5, MRPL19, MARS2, METAP1D, MMADHC, POLG2, ALDH18A1, SMIM20, MLYCD, ANGEL2, LYRM4, AKAP10, SDHA, TXN2, COQ10A, ABCD3, NDUFB10, OCIAD2, MTIF3, CASP8, LIPT1, SLC25A13, ABHD10, NDUFS2, MCCC2, PINK1, TSTD1, MRPS18A, KGD4, SLC25A26, FARS2, COXFA4, CHCHD5, PRSS35, UCP3, LETMD1, TRIT1, RDH13, COASY, TOMM20, PARS2, SARS2, AASS, CYB5R3, VWA8, ACSM3, PPIF, UCP2, PLGRKT, LONP1, TOMM5, TIMM17A, MRPL41, ACSS1, NIPSNAP3B, SLC25A46, COA5, LYPLAL1, COQ10B, ACSL1, NIPSNAP1, TUFM, MTIF2, NDUFAF3, BCL2L2, ATPAF1, SFXN4, FASTK, NDUFB9, NSUN3, BIK, BCS1L, CHCHD6, PXMP4, CCDC127, ATAD1, CYB5B, SPATA20, OMA1, ALDH2, MTCH1, NT5DC3, GLS2, ME3, ELAC2, SLC25A24, GHITM, MRPL28, AIFM3, ERAL1, MIEF1, BCKDK, OCIAD1, SLC25A15, COX15, TRAP1, ABHD11, DHRS1, BCL2, COX16, CPT1A, ASPNAT, COX6C, SLC25A37, TXNRD1, ALKBH7, GLDC, SERHL2, CRLS1, QDPR, CLYBL, TIMM21, MGST1, UQCRQ, POLDIP2, MRPL47, ARMC10, NOA1, ALDH9A1, BCL2L1, COA6, COX17, SFXN1, ECHDC3, CASP3, SLC25A42, CHCHD7, MRPL45, SMIM8, DLD, RFK, IDI1, POLG, TST, PMPCA, C6orf136, PNKD, SLC25A3, TFAM, SLC25A28, AK3, PNPT1, NFU1, MRPS14, IDH3B, MRPS23, VDAC1, PIF1, VDAC2, PUSL1, COA1, ACAD10, ACP6, MUL1, STOML2, GLOD4, TFB2M, UQCRH, MRPS24, NUDT9, PITRM1, ARF5, OXCT2, GATM, PCBD2, PRELID1, NDUFA8, ACAD9, PDK2, SLC25A35, MICU2, SDHC, MRPL17, ISOC2, STARD7, SLC25A22, LYPLA1, DLAT, MDH2, CAT, HIGD2A, COQ2, DUT, SOD1, UQCRC2, CRAT, GLYCTK, TMEM186, MRPS21, TDRKH, MRPL20, MFF, FASTKD4, SLC25A32, COX7A2L, GFM1, SPG7, ME2, METTL5, ETHE1, ACACA, RMDN1, ISCU, BAD, SPHK2, TRMT61B, NUDT8, DHRS4, CHCHD4, CHCHD3, HTATIP2, ADCK1, GTPBP10, MPC1, HEMK1, CISD1, ALDH5A1, MRPS9, FTH1, NDUFA10, GLUD1, GTPBP3, EPHX2, ACAD8, MRPL44, HEBP1, METTL8, SLC25A39, HADHA, CHDH, MRPL48, SLC8B1, SND1, AHCYL1, NDUFS1, SLC25A34, PMPCB, COQ5, MRPL2, SPTLC2, ACOT7, CYC1, MTFR1L, EHHADH, TMEM65, YARS2, PHB1, MRPL32, NDUFA5, AGPAT4, OXSM, ACSF3, YME1L1, MRPS34, LDHB, ECHS1, MTCH2, MRPL37, HIGD1A, GLS, HIBADH, SOD2, RHOT2, LAP3, HSPE1, MRPL1, FDX1, PRIMPOL, CBR3, GRSF1, USP30, DCAKD, CLPP, RAB24, NUBPL, PDE2A, PRDX6, MRPS17, GSTZ1, IDH2, POLRMT, TFB1M, AFG3L2, NLN, NBR1, ACADSB, MTHFD2L, MTRFR, OXR1, TIMM50, GRPEL2, COQ6, ECI1, NDUFA13, SLC25A38, MRPS31, SIRT4, MRPS18C, KMO, STYXL1, NIPSNAP3A, TOMM40L, MRPL33, PTCD3, BCKDHB, BBC3, ISCA1, MRPS16, MRPL15, SLC25A51, TOMM34, WARS2, NDUFB5, HAGH, ALDH4A1, GPT2, LIAS, ACACB, NDUFB7, SUCLG1, NSUN2, RPUSD3, TMEM126B, TK2, AIFM2, BOLA1, SETD9, FXN, ACAA1, MSRA, MTFP1, DARS2, POLB, MECR, PTCD1, ACAA2, TIMM13, PDSS1, MRPL24, NDUFB8, PPTC7, TXNRD2, PPM1K, MRPS22, CYP27A1, CHPT1, TIMM10B, MRPL21, COA7, DNM1L, TMEM205, BAK1, GUF1, HMGCL, SUOX, MSRB3, PNPO, MRPL54, RNASEH1, BCKDHA, OPA1, GPX1, LDHD, OSBPL1A, MRPS6, SCO2, HSD17B8, NDUFA6, PRDX3, ECH1, NME6, FHIT, SFXN5, MRPL51, PICK1, TIMM9, ACADVL, CDK5RAP1, COQ7, PDPR, MCL1, PDK4, DIABLO, AUH, METTL17, SUCLA2, VARS2, THEM4, DNAJA3, NDUFA7, NADK2, LACTB2, SDR39U1, NIT2, SMDT1, FDXR, PRDX5, THEM5, PTRH2, DUS2, COQ4, AK4, MRPL38, PGS1, SDHAF1, MRPS35, MPV17L2, GFM2, MRPL42, PNPLA8, CPT1B, GATC, REXO2, NDUFS6, DLST, MRPL4, ALDH1B1, GUK1, CMC1, COX8A, OXCT1, DBI, MRPL43, BLOC1S1, BCO2, PDP1, MOCS1, DNLZ, AMACR, THG1L, FECH, NUDT13, RBFA, DAP3, DDX28, CPT2, ARL2, GDAP1, MRPL34, PTGES2, COA4, BCL2A1, HARS2, MTG1, ACSM1, ACOT2, MRPS33, MRPS30, COX11, TMEM143, SDSL, ACOT13, ALDH6A1, NDUFA3, MIPEP, SFXN3, PPOX, MRPL49, PDK1, CYP11A1, NSUN4, DHRS7B

Column: 12035_2025_5420_MOESM5_ESM.xlsx-finngen_R10_C_STROKE_pQTL-probeID; 12035_2025_5420_MOESM5_ESM.xlsx-finngen_R10_C_STROKE_pQTL-Gene_symbol
Genes (92): NFU1, MECR, DCXR, CA5A, IMMT, ACP6, HADH, ALDH5A1, CAT, GLRX5, APEX1, GFER, BCL2, CKMT1A, MTHFD2, BNIP3L, NGRN, TXNRD1, CASP8, TDRKH, TIMM10, PLSCR3, MAVS, PRDX5, NME3, SOD2, GRPEL1, C2orf69, MCEE, FIS1, PRDX2, FHIT, HEBP1, AGXT, ECHDC3, CHCHD6, UNG, DTYMK, NIT2, PRDX6, NIT1, SNAP29, LAP3, FABP1, QDPR, GRHPR, NUDT5, COMT, LACTB2, SDHB, CASP3, HSDL2, SUOX, PARK7, COQ7, BID, METAP1D, SOD1, ECI2, BOLA1, PTGES2, CHCHD10, ECHS1, HAGH, ACOT13, EPHX2, DECR1, TST, SCP2, ATP5IF1, CASP9, CPOX, RIDA, ACADM, CMC1, ARG2, FDX1, FXN, RTN4IP1, NUDT2, AK2, CKMT1B, ACADSB, MSRA, PRDX3, MMUT, LONP1, ACAA1, MTIF3, EFHD1, DBI, GSR

Column: 12035_2025_5420_MOESM6_ESM.xlsx-Sheet1-Expo_Located_Gene; 12035_2025_5420_MOESM6_ESM.xlsx-Sheet1-Outco_Gene
Genes (668): MTG1, NIPSNAP3A, CYB5R3, SLC25A15, PHB1, ECI1, CASP9, MDH2, C6orf136, TEFM, SLC25A34, SPIRE1, YBEY, MRPL28, MRPL19, UQCC4, PRDX3, CS, COX4I1, AGMAT, PDSS1, NLN, UQCR11, RMND1, MFN2, MRPS2, MRPL55, BAK1, CHCHD1, MRPL4, DHRS4, MRPL51, ETHE1, VDAC1, ECHDC3, LETM2, NARS2, SPATA20, FDX1, ACSS1, AGK, QDPR, MPV17L2, MRPL23, PANK2, ASPNAT, COX19, COX15, LDHB, CPT1B, MRPL34, FASTKD5, GLDC, DNAJC19, ACADS, DHRS7B, NDUFA10, CARS2, DNA2, CHCHD2, HAGH, ALDH1B1, DNAJC30, NNT, FAM162A, FTH1, MRPL9, OGG1, NDUFS2, AKAP1, GCDH, EFHD1, GPT2, BLOC1S1, TRMT61B, MRPS11, ACSM1, SLC25A16, PNKD, NDUFB1, NUDT19, CISD3, TRMU, MRPL13, DCXR, PRSS35, CLYBL, UQCRB, PCCA, HADHA, MTFR1, MRPS5, NOA1, MTIF3, MTHFD2, TK2, FIS1, LIG3, ALDH9A1, ATAD3A, MRPS15, ELAC2, TIMM22, ECI2, LONP1, TMEM70, THG1L, LYRM4, TOMM5, CYP24A1, DBI, COMT, CYC1, C2orf69, AMACR, AMT, CASP3, DHODH, PDHX, SLC25A27, ACSF3, CMPK2, GPAM, SLC25A26, CPOX, ALDH5A1, IMMT, SIRT4, IDI1, TXN2, PDP1, NMNAT3, BCL2A1, AIFM2, RSAD1, TOP1MT, POLDIP2, BCL2L11, MRPL48, RHOT1, SLC25A25, SDSL, ALDH3A2, CROT, MTX2, BNIP3, PYCR2, MRPL52, GUF1, ACADM, FARS2, SLC25A1, PDK4, THNSL1, DNM1L, GOLPH3, TTC19, SLC25A18, IDH3B, RARS2, ALAS1, UCP2, LDHD, NDUFV3, TRNT1, NAGS, IBA57, METTL17, ATAD3B, TRIAP1, STOM, PARL, LARS2, SFXN4, UQCRH, CASP8, SUCLG2, ATPAF1, MTIF2, BCKDK, MRPL10, RBFA, NBR1, REXO2, TXNRD1, HTATIP2, TOMM7, RDH13, SFXN5, CRAT, DNLZ, HMGCL, CISD1, MTO1, NIT2, TIMM10, PXMP4, QTRT1, CAT, AURKAIP1, POLG2, NDUFA9, MRPS23, LAP3, AKAP10, SARDH, TMEM65, MMADHC, IDH3A, MCCC2, MRS2, PDF, COX7A1, MRPS17, NT5M, GLRX2, IFI27, SND1, CHCHD3, DNAJC15, SUOX, NDUFAF1, ACAD8, MRPL16, MTHFS, ACACA, NIPSNAP1, PAM16, ACOT13, SLC25A41, MRPL40, MSRB3, GTPBP3, CRLS1, TOMM34, METAP1D, SPRYD4, AASS, PDE12, HIBADH, FASTKD4, TRMT1, SPG7, MRPS18B, BNIP3L, GDAP1, PREPL, MIMS2, SERHL2, CRYZ, DLAT, MCL1, TMEM177, PMPCB, DHX30, SDHAF1, ALDH18A1, OPA1, UQCR10, OXCT1, HPDL, CPT1A, AGPAT4, DCAKD, POLRMT, TIMM50, SLC25A29, CYP27A1, PARK7, SLC25A45, CCDC51, ACSM3, CPT2, ABAT, ACOT2, COQ2, ACSS3, NDUFS7, SPTLC2, SUCLA2, GRHPR, ADHFE1, GFM1, GPD2, RTN4IP1, MRPL33, PARS2, GOT2, IDH2, COQ7, NTHL1, ADCK5, CBR4, LETMD1, STARD7, ADCK1, ECSIT, MRPL15, MRRF, AGPAT5, NT5DC3, SDHA, OPA3, MTRFR, ACSL6, ETFA, NDUFS8, TSPO, SLC25A40, OSBPL1A, ETFB, HSD17B4, FKBP10, LACTB, MMAB, ACSF2, BOLA1, ECHDC2, ECHDC1, FLAD1, MPV17, C5orf63, BCKDHB, OGDH, IVD, EXOG, MACROD1, DNAJC4, BIK, SIRT5, NDUFA7, PNPT1, MTFMT, PIF1, CYB5B, MRPS33, RNASEH1, FASTK, MRPL47, FKBP8, PDP2, LIAS, GLOD4, MRM1, ACADSB, MRPL18, GRPEL1, COMTD1, NDUFA13, DGUOK, PITRM1, PPA2, COX10, GHITM, ABHD11, MRPL54, AIFM3, IDE, NLRX1, COQ10A, RPUSD3, NDUFS3, UQCRFS1, TARS2, ALDH1L2, MRPL32, NDUFAF4, NME6, SLC25A46, MRPL36, OMA1, COX7A2L, MRPS27, C8orf82, UCP3, SCP2, NSUN2, PRELID2, PRDX5, LYPLAL1, MRPS10, TOMM20, CBR3, TIMM44, MRPL17, ALDH4A1, TRUB2, EPHX2, OXA1L, OXR1, MRPS6, GUK1, GADD45GIP1, GSR, CPT1C, MRPL1, SLC25A37, HSPA9, PPOX, HINT1, LYRM7, HSD17B8, PINK1, SPR, GLS, BCKDHA, CMC1, CKMT2, SLC25A36, TRIT1, STYXL1, MGST1, METTL5, HDHD3, SLC25A19, SFXN1, AK3, ARG2, OXNAD1, BOLA3, MCCC1, DHRS1, PDHB, ACP6, SLC25A13, L2HGDH, GLRX5, LETM1, FPGS, HSDL1, SLC25A4, ABCB8, MRPS35, HADH, FECH, SLC25A39, DARS2, CHCHD4, RPUSD4, MRPL37, NDUFB6, NDUFS6, ALKBH7, COX17, ECHS1, PPIF, CLPB, MSRA, BCL2, PCBD2, MRPS18A, TMEM186, COX5A, C1QBP, SDHD, NDUFB4, NME3, SDR39U1, PDK2, TIMCC, ABCB6, MUL1, SLC25A10, MCU, MOCS1, ABCD2, SHMT2, MSRB2, ADCK2, SLC25A33, MRPL41, PHYH, SUCLG1, TIMMDC1, DNAJC11, ACOT7, SOD2, SDHB, GRPEL2, PTCD1, MIMS1, TFAM, SLC30A9, GCAT, LYRM2, COXFA4, METTL8, ACOT11, PMAIP1, ADCY10, PC, MRPL46, HTRA2, AK4, ENDOG, ABHD10, MRPS9, PCK2, SLC25A24, ACSL1, MRPS26, NDUFC1, ME2, NDUFB2, COASY, OAT, ISCA1, NDUFA12, MRPL44, MRPL24, TAMM41, CCDC90B, NDUFV2, TST, ARF5, PGS1, SAMM50, BCL2L1, CEP89, BAX, HADHB, RHOT2, MTPAP, TIMM13, UQCRQ, CYP11A1, NDUFA2, FXN, MTFP1, ISCU, ECH1, LYRM1, COQ5, HEBP1, ME3, NME4, MRPS21, ACLY, DLD, COQ3, NDUFA5, NIPSNAP3B, COX7A2, MRPL42, SPHK2, OCIAD2, PLD6, MRPS14, PDE2A, FASN, GPX1, PGAM5, STX17, TMEM11, NIF3L1, ALDH7A1, NDUFA6, SNAP29, ATAD1, GLS2, SLC25A23, FBXL4, D2HGDH, PMPCA, SCO2, NDUFS5, ALDH2, BCO2, SDHC, TSTD1, PUS1, COX6B2, GTPBP10, PRDX2, MRPL21, ACACB, PTGR3, PDK1, VPS13D, MCAT, TIMM17A, ISCA2, CHCHD5, TSFM, CHCHD6, ACCS, SFXN2, GPX4, ACAD9, METTL4, CLPP, SDHAF2, GATM, TFB1M, VARS2, SLC25A44, TOMM40L, LIPT2, NDUFA11, NFU1, TDRKH, POLG, BBC3, WARS2, ALDH6A1, COQ6, COX16, NIT1, RAB24, LRPPRC, FAHD1, NT5DC2, OXCT2, NDUFC2, MLYCD, MRPL38, RDH14, SLC25A28, ABCD3, MTCH1, PPM1K, SLC25A30, SLC25A38, RFK, TXNRD2, COX11, BCAT2, HINT3, BOK, PPTC7, SIRT3, ACADVL, FHIT, SARS2, RPIA, ACAT1, MRPL27, PICK1, THEM5, CCDC127, PISD, DMPK, ABCB10, NDUFB9, THEM4, PTCD2, PDSS2, TRAP1, NSUN4, MRPS25, AKR7A2, COQ9, BDH1, MTHFD1L, ISOC2, PRELID1, MRPL43, MGST3, MRPS24, SURF1, EXD2, DECR1, SLC25A42, MRPL20, MISO1, NUDT8, NUDT13, CHPT1

Column: 12035_2025_5420_MOESM6_ESM.xlsx-Sheet1-Outco_ID
Genes (662): GPX4, ACOT13, BLOC1S1, FECH, PLD6, PMPCB, MRPS23, MLYCD, CPT1C, RPIA, DGUOK, DBI, SLC25A33, SLC25A23, LACTB, SIRT3, ETHE1, SNAP29, BCKDHA, NDUFS3, SPTLC2, COMT, RPUSD4, ALKBH7, SLC25A27, PDK2, ACACB, TOMM20, MRPL54, SURF1, PARL, HSDL1, DARS2, ALDH5A1, RNASEH1, UQCR10, TRMT61B, ENDOG, SIRT5, HIBADH, MRPL37, SLC25A1, BOK, PPOX, CCDC127, OPA3, MRPS24, NT5DC3, HSD17B4, SLC25A26, PDP1, COX10, SIRT4, PDSS1, NT5M, SDHB, ADHFE1, PCBD2, SPIRE1, BOLA1, SLC25A16, PISD, SLC25A24, TARS2, BIK, BCKDK, MRPL17, FTH1, SDR39U1, CCDC51, HADH, TIMM10, SLC25A13, NME4, CLPB, TTC19, NDUFB9, METTL4, PRDX2, CBR4, PIF1, NDUFA11, MCAT, ALDH4A1, GLS, MRPS5, MCCC1, PGAM5, HPDL, SPRYD4, MACROD1, CHCHD1, POLRMT, PTCD2, OGG1, NIF3L1, CASP8, MTFR1, PNPT1, GLOD4, ALDH6A1, MGST1, ABHD11, ACSM1, MRPL33, PC, ACAD8, SDHAF2, AK4, THNSL1, TSPO, MTCH1, ACOT2, ACOT11, SLC25A18, MRPL28, ETFA, NDUFS7, BCAT2, RARS2, PDP2, CISD1, GOLPH3, TIMM13, ADCK5, GOT2, CYP11A1, LONP1, METAP1D, MRPL20, LYRM7, CHCHD6, LYRM4, GPAM, CKMT2, GPT2, NME3, MTFP1, GUK1, GLRX2, COX4I1, CROT, COX6B2, PRELID1, SFXN4, BDH1, CPT1A, TRAP1, ELAC2, RTN4IP1, PPA2, LDHB, MCU, GPX1, CRLS1, PMAIP1, AK3, CASP9, MRPL21, ECHS1, EPHX2, TFB1M, HSD17B8, PCK2, CYP24A1, AASS, PPM1K, MRPL1, BAK1, MRPS18A, MTPAP, SLC25A25, CCDC90B, PRDX5, SUCLG2, NUDT19, TST, TRMT1, GLDC, NSUN4, LYPLAL1, MRPL16, NDUFS8, NIPSNAP1, SLC25A19, NDUFA7, GLRX5, CHCHD5, PRDX3, MPV17, CRYZ, SFXN1, PDE2A, POLDIP2, LYRM1, OGDH, C8orf82, IDI1, LRPPRC, PREPL, ATAD3A, GTPBP10, CPOX, MRPS14, TOMM40L, ISOC2, UQCRFS1, CYC1, SPHK2, CYB5B, ARF5, PPTC7, ALDH1L2, HAGH, CRAT, SDHA, DNAJC30, FAHD1, DMPK, ACADS, METTL8, GRPEL1, SUOX, NUDT8, HTRA2, DHODH, PGS1, SLC25A46, FBXL4, SERHL2, LETM1, CLPP, PDHB, TK2, SPR, ALAS1, SLC30A9, DNAJC15, COQ9, NDUFAF1, PAM16, ALDH7A1, COX16, PDSS2, PPIF, AMACR, NDUFA12, MISO1, FARS2, QDPR, METTL5, COASY, HINT1, MRPL4, GPD2, MOCS1, SUCLG1, TSTD1, TIMMDC1, DNAJC4, ACSF2, ME3, UQCRQ, MSRB3, ECHDC1, SFXN2, ECSIT, SLC25A45, ETFB, PHYH, MRPL23, MRPS35, MRPS2, NARS2, MRPL48, NDUFA5, COX7A2, MIMS1, COQ6, MRPS25, NDUFA2, CPT1B, ACP6, SARDH, MRPL52, PTGR3, CEP89, AIFM2, ECHDC2, TXNRD1, UCP3, SND1, MFN2, SLC25A4, DHRS4, GCDH, MRPL32, ACADVL, MRPL42, SLC25A29, ACADSB, VPS13D, ARG2, MTIF2, NOA1, HDHD3, CYP27A1, UQCRB, MTHFD2, BOLA3, MRPL27, CBR3, GLS2, MRPL55, NT5DC2, CHCHD3, AGPAT4, CMPK2, NDUFV3, NDUFB4, HMGCL, GTPBP3, C6orf136, COQ2, PANK2, UQCRH, AGK, MRPL18, NSUN2, POLG2, ACSF3, PDE12, LARS2, MRPS11, IFI27, THEM4, MTO1, SUCLA2, MRPS27, PCCA, CHPT1, NDUFC2, LAP3, DNAJC19, TIMM50, COX5A, CYB5R3, NAGS, MRPS26, REXO2, AKAP10, TXN2, AURKAIP1, SDHAF1, POLG, NDUFS6, TRMU, ADCK2, MRPL10, SARS2, BCL2, IDH3B, SLC25A36, TXNRD2, TIMM22, ABAT, ABCB10, HADHA, MRPS6, NDUFB2, MRPS33, DNA2, GADD45GIP1, STX17, UQCR11, MTX2, PDHX, MRPS15, MRPL9, STYXL1, TIMM17A, NDUFB6, SHMT2, IBA57, FASTK, ACADM, TOP1MT, SLC25A15, PHB1, MGST3, RAB24, NIPSNAP3B, EXOG, HSPA9, ACSL1, PDK1, ACAT1, CHCHD2, PTCD1, AMT, IDH2, RSAD1, NDUFA6, HINT3, SLC25A39, PITRM1, MRPS10, IVD, ACSS1, SLC25A38, THG1L, TFAM, FIS1, MRPL19, HTATIP2, TOMM7, NUDT13, ACSM3, DLD, FKBP10, LIPT2, LIAS, RPUSD3, NBR1, PXMP4, PARS2, OSBPL1A, DCAKD, RHOT2, FHIT, BCL2A1, OXA1L, DNM1L, PRELID2, MRPS9, LETMD1, EXD2, ECH1, RHOT1, ABCD3, ALDH3A2, LIG3, IDE, GCAT, CHCHD4, NLRX1, TIMCC, ACOT7, TMEM65, PDF, OXCT1, OPA1, DHRS1, BCO2, TAMM41, MRPL36, ACLY, MRPL41, MUL1, BAX, UCP2, MMAB, CARS2, VDAC1, DNAJC11, RDH13, SFXN5, MPV17L2, SDHD, RBFA, CMC1, COQ3, NDUFV2, PYCR2, OAT, ATAD1, BBC3, STOM, NDUFA9, COX15, NDUFS5, AKR7A2, ALDH2, TOMM5, ECHDC3, MRPL15, MRPL13, GRHPR, COQ10A, MRRF, MDH2, MRPS18B, RMND1, MMADHC, FKBP8, ISCA1, ISCA2, NDUFB1, ADCY10, NTHL1, ME2, MRPL46, ECI2, MRPL43, NIT1, MRPS17, UQCC4, GHITM, PMPCA, TIMM44, LYRM2, MTIF3, PDK4, AGMAT, TOMM34, GATM, IMMT, MTHFD1L, GRPEL2, PRSS35, NNT, SLC25A40, SLC25A30, C1QBP, FXN, BNIP3, PARK7, MSRA, MRPL51, SLC25A34, MCCC2, DCXR, GUF1, AIFM3, TDRKH, ACSL6, TMEM186, HADHB, COXFA4, ECI1, SCP2, FAM162A, NME6, GFM1, MRPL40, TMEM11, FASTKD5, ABHD10, BCKDHB, QTRT1, COQ7, FASN, ACAD9, STARD7, ATAD3B, TEFM, COX7A2L, SPATA20, CASP3, ABCB6, ALDH1B1, FPGS, NLN, NDUFA13, SPG7, COX17, C5orf63, MRPL44, BCL2L11, C2orf69, SLC25A44, NDUFA10, ADCK1, MTHFS, MTRFR, MTFMT, MCL1, FASTKD4, NDUFC1, ALDH18A1, DHRS7B, YBEY, COX7A1, SLC25A41, THEM5, MRPL47, BNIP3L, GDAP1, SAMM50, OXR1, OXCT2, TMEM177, NFU1, ALDH9A1, RFK, ASPNAT, TRIAP1, CPT2, ABCB8, ABCD2, NDUFAF4, VARS2, SDHC, OXNAD1, PICK1, DECR1, CS, D2HGDH, NMNAT3, SLC25A10, BCL2L1, IDH3A, SLC25A28, OMA1, TRNT1, L2HGDH, EFHD1, DHX30, FDX1, PUS1, AGPAT5, DLAT, OCIAD2, LETM2, TMEM70, MIMS2, MRS2, COMTD1, METTL17, MTG1, MRPL38, TRIT1, MRPL24, HEBP1, WARS2, PINK1, AKAP1, COX11, LDHD, CLYBL, ATPAF1, TSFM, ISCU, NIT2, FLAD1, COX19, SDSL, SLC25A42, NDUFS2, RDH14, NIPSNAP3A, MRPL34, GSR, ACSS3, PNKD, CAT, TRUB2, ACCS, DNLZ, MSRB2, COQ5, SLC25A37
